Source: Rummagene, which extracts columns of genes from supplementary tables. Genes are given as human symbols even where the study used another organism, and not in the table's order.

Genes (13): ACTA2, KDELR3, RPSA, CAV1, PCYOX1L, BEX3, TCEAL4, TAGLN, ATP5F1C, LY6E, IFITM3, NFE2L1, GAPDH
Column: IANN_A_2478323_SM9970.docx-0-Gene

Paper: PMC11921168
